Paper: PMC8091722
Gene lists read by software from the paper's tables and supplementary files (Rummagene). Names were converted to human gene symbols, whatever the organism studied; row order is not kept.

Column: 12957_2021_2246_MOESM1_ESM.docx-0-Gene_symbol_and_full_name; 12957_2021_2246_MOESM1_ESM.docx-0-NRNC_Symbol
Caption: steroidogenic factors (class V), germ cell nuclear factor (class VI), and class 0 NRs (NR0B**1**)  Additional file 1: Table S1. The list of 48 NRs used in this study
Genes (48): AR, ESR1, ESR2, ESRRA, ESRRB, ESRRG, HNF4A, HNF4G, NR0B1, NR0B2, NR1D1, NR1D2, NR1H2, NR1H3, NR1H4, NR1I2, NR1I3, NR2C1, NR2C2, NR2E1, NR2E3, NR2F1, NR2F2, NR2F6, NR3C1, NR3C2, NR4A1, NR4A2, NR4A3, NR5A1, NR5A2, NR6A1, PGR, PPARA, PPARD, PPARG, RARA, RARB, RARG, RORA, RORB, RORC, RXRA, RXRB, RXRG, THRA, THRB, VDR
